Paper: PMC8639809
Gene lists read by software from the paper's tables and supplementary files (Rummagene). Names were converted to human gene symbols, whatever the organism studied; row order is not kept.

Column: mmc1.docx-0-Gene
Caption: in the cohort of untreated PKU patients without intellectual disability is provided in the **Supplementary Table 1**  Supplementary Table 1Variants identified in genes related to central nervous system functioning in the cohort of untreated PKU patients without intellectual disability
Genes (41): AHNAK2 ANK3 ANO10 ATP8B3 CACNA1H CADPS2 CES1 CLDN8 CNTNAP2 CTBP2 DBH DCDC2B DNAH14 EFHD1 HTR2C KCNV2 LYPD2 MARVELD3 MED25 MFSD6L NAPRT NLGN2 NPEPPS NRP2 OTOF PCDHA4 PKP3 PPP1R9B RIMBP2 RIMS1 SHANK1 SHANK2 SHANK3 SLC15A5 SLC24A1 SLC35F5 SLC45A4 SLC6A3 SLC9A5 TH TSPAN16
